Source: Rummagene, which extracts columns of genes from supplementary tables. Genes are given as human symbols even where the study used another organism, and not in the table's order.

Genes (1354): TYW1 SNX5 ARHGAP10 CSRNP2 SS18L2 TBCK DKK3 NSD3 PABPC1L BLMH ADAM10 TGM1 PLOD1 ZNF341 VPS18 ANO2 RIF1 ANKRD18A HEPH EEF2K AKR1C3 XPOT XPO5 RALB ADCY7 RANBP17 MMP1 FMN2 LY6D FMNL3 DMTF1 RBFOX2 KIAA0586 RFX5 USP4 S100A4 HIBCH CABIN1 MTHFD1L QSER1 HIVEP3 OSBPL10 USP25 FRMD6 DAGLB FANCD2 MMP24 WDR62 YPEL2 IK NKTR PIKFYVE VLDLR YWHAG SCAMP1 NDUFB10 ALYREF TMCO4 SPECC1 MORC2 PILRB TCP1 ADAM23 NAV1 SMG1 PDE3B GABPA TTLL4 SEC24D PTGES3 PUM3 RASSF5 ARAP2 PCNT RSAD1 PRR5L MEIS1 RBBP6 TOX3 NCAPG FAM117A GOLGA4 TXNIP CNKSR3 GSTO2 DSTN IGF2BP3 SORL1 PTPRM MRE11 CDH2 TRMT61A HP1BP3 N4BP2 RNF38 RPRD1B SLC38A5 DVL3 AGL THSD4 INTS13 RNF157 RSPRY1 MAPK11 LRRC41 TRIM46 KRT15 PREX1 COG3 STRN3 CHDH PLCG2 CIP2A ITGB1 ANAPC10 ACACB HEATR4 ALDH1L2 ALS2CL POLR3G PKD1L1 CEP57 ASCC3 SETD2 CBS PLEKHG4B MVB12B ETV5 SPSB2 LTBP1 GNB4 SULF1 SLC16A2 FNDC3B WDR19 ETNK2 AGGF1 SIPA1L2 ASTN2 VPS50 THSD7A TTC28 MYBBP1A ZNF532 FBN1 FAT1 ARHGEF19 NBEAL1 MDN1 EIF2B5 OARD1 EDIL3 KIF15 USP15 SLC9A9 DENND2A AOX1 CDIN1 SCYL2 ZNF585B TASOR2 GLB1L2 VWA8 TRIM66 RFX3 PODXL CEP164 SCAMP3 ATP13A1 CCDC77 EIF3D CTDSPL2 CRABP1 CEP170 KIF13A KCNN2 APOC3 TRIB3 INPP4A MYO1F PTPRN EVPL SLC2A3 ZWINT PIGN RTTN SSB FZR1 GYS1 WDR20 PEG10 EFEMP2 SPATA18 DENND2B DRG1 CALR PTPRG FGR CARHSP1 LRRC37A UBN2 MKLN1 HIF1A SLC9A1 MYO1E TMEM156 RGS3 BUB1 MORC3 ASAP2 TYRO3 RAPGEF6 TMEM62 PKP1 KYAT1 SHLD2 HGSNAT SKIC3 NDRG1 XPO4 PHKG1 SKIC8 GCFC2 FNDC3A BBX COL6A3 A2M DENND5A DPY19L4 PARG CSMD3 CLSTN2 WDHD1 TIE1 TNKS STN1 USP34 ELL2 PAQR5 TGFBR3 ZFPM2 NAV2 CACNA2D1 SEMA4G CSRNP3 KIF4A TRMT2A DPY19L1 TMSB15A THBS2 GJB5 BCAS1 ADARB1 DUS2 UBR4 POLD1 CSTF3 SAXO4 IGF1R DTL ANKRD12 ECT2 HERC3 MTA3 RAI14 CRIPTO RNF122 HACD2 RARS1 EPHA8 TMEM135 RIGI THAP8 SWT1 PCED1A NPNT AAK1 SATB1 STAC3 ANXA4 LAPTM5 PRP4K PITRM1 LOXL3 MYO1G GNPDA2 TBC1D31 CDKL4 SHROOM4 MPP1 BCL9 PPIP5K2 CCDC149 NAPB NADSYN1 SUFU NDOR1 FRY SYTL3 NAB1 TAF6L KDM1A SLC6A2 ARHGAP32 ADAMTS6 BLTP1 NT5DC1 PRKAB1 PUM1 NUP107 GDPD3 FAM13A COL7A1 EPS15 DUSP3 CLOCK BMPR2 CABLES1 ACER3 DLG2 BPIFB2 PDGFRB ABCC4 ADGRV1 SERAC1 TTL HECW2 TAOK1 STXBP5 ETNK1 SMOC1 POMT2 NIPBL RNF167 ITGA9 ARHGEF10 PBRM1 BRCA1 KHDC4 EXTL2 TSTD2 SCAP SCAF11 CWF19L2 ZFAT TAS2R43 RELCH PIK3AP1 MCTP2 FANCC PRKDC SEC24A RPN2 PRDM4 LHFPL2 INPP5D GUCD1 PHEX AKR1C1 QTRT1 NRXN1 THBS1 BTBD1 ANK1 ADAMTS17 TOP1MT ESYT1 ZBTB20 C16orf96 COL4A1 COL1A2 HBE1 TRPC1 RPA1 ZDHHC17 TNRC6C DDX60L PAN3 POLD3 DVL2 CNOT11 LMBRD2 PTPN12 ASAP3 HSP90B1 ABTB1 BIRC6 AVL9 SLC39A10 GOLGB1 KIF1A WSB1 SLC1A4 GLUL HYOU1 CRPPA DNAH5 ROBO1 ZEB2 TNKS2 RTN2 CFAP251 EHBP1 SPARC ALKBH8 TTN TMX3 NPHP4 APAF1 AGBL4 FASTKD1 PDGFRA ITSN2 POLE ALDH2 HIP1 TBC1D5 TRAPPC13 MIPOL1 ARHGEF40 FOCAD C3orf52 BNC2 ARFGEF2 KIF1B BRWD1 UBE2O DENND3 HIRA CDC25A WDPCP SLC43A1 PLOD2 NFAT5 ABHD17C ECPAS MCRS1 ZFYVE16 SLC2A9 IKBKE ITGB1BP2 SEL1L MTMR10 WRN HERC5 NCKAP5 FGFR1 ANO1 MND1 HAUS6 PCMT1 DDB1 XKR6 IMMP2L VAMP3 ANAPC4 RPRD2 TEAD1 ME3 EFHC1 TOP3B FRYL HERC2 ADAMTS2 ANO8 PTBP3 DIP2C ARMC9 EGLN3 TOP3A ALDH16A1 ZC3H7A RHAG CENPE ZDHHC14 MELTF DIAPH2 AGO3 GMPR ARHGEF2 METAP1 SPRR1B YEATS2 FBXL20 ADAMTS1 BUB3 SYT1 DEPDC5 ADAMTS9 ST8SIA6 TMTC4 PBLD TBC1D24 DGKH XYLT1 CHMP1A NUP210L MERTK ME2 PLAC8 INPP4B RALGPS2 ZNF451 SATB2 NACAD TMEM209 ATP2A3 PHLPP2 UBR5 CSNK2A1 TSGA10 SSBP2 OIP5 RNFT2 LTBP4 KRT8 HUWE1 PTPN4 PHF21A NF1 DUOX1 ITGB6 APC TC2N ZDBF2 SLC27A2 PPP2R3A E2F1 NQO2 NMD3 TANGO6 FHIP2A XYLB FRMD4A ATP2B4 PPP1R9B TBCD LAMP1 OLA1 DOCK1 MICU2 ID3 ZNF500 RPH3AL TEP1 USP6NL SEC23A TANC2 FCSK TPCN1 ABCC1 KRT75 USP9Y MROH1 YDJC MMS19 CCDC88A CDK12 ATG7 TSPAN11 KRT23 PRUNE2 ARSB TESK2 COL4A5 TASOR PPFIA4 HDAC7 ZNF512 SMCHD1 ARC FGD6 CIB2 ANKRD28 KANK4 TBC1D4 CAPN15 ATP7A CCDC12 ABCA5 ANKRD44 HYCC2 PLEKHA2 SLC30A3 GPSM1 ABHD14B CDK19 EML5 CD44 IFNAR2 PTTG1 S100A8 ELP3 MTMR2 ORC5 GRK3 MAP3K7CL PRICKLE4 ERLIN2 CLASP1 WWP1 UPF1 CLASRP MTCL2 FIG4 DHX35 DMD NTRK2 CHD6 TTC3 ST3GAL3 DCAF1 SREK1 LIPH TRIO SLC9A7 SLC8B1 MED13 CDH5 LTN1 DOT1L NUCB1 GGA3 NPL TPR THADA EPG5 TM4SF1 LAMA3 PITPNB CUL9 SEMA3C BRAF GPHRB NIBAN1 RAB23 INTS6 SAR1A STK3 ARIH2 TRRAP MAOA ERN1 STAG2 UBR2 NCKAP1 CD3D DOCK9 CASP14 ZNF593 NRXN3 GABPB2 CDC14A MATN2 NPM1 CDH13 ANKRD42 DNM1 ADAMTS18 UBE3A DAZAP1 LGALS7 CLSPN L3MBTL3 SUMF2 NOC3L NEXN MYO19 RFX8 SRF HEATR5A IDI1 PIF1 LDB2 FHL2 PIR ACO1 REV3L DNAJB14 GBF1 KAZALD1 EMID1 PDS5B APOB GARNL3 DHRS7B RPS6KC1 NCAPD2 ITGB7 GPLD1 FBXW8 AAAS SLC41A1 RAB22A DAAM1 NAV3 PHLDB2 MRTFB ABCA9 SVOPL ALG13 AMBRA1 CSPP1 SPECC1L FLT1 PLK2 CACNA1E RNF123 TRIM22 PAPSS1 PIK3C2B CRELD1 LPXN CCDC91 GEN1 DIXDC1 STAB1 DDX60 DOCK6 TRAPPC9 DENND1B UPF2 SAMSN1 ATP9A PTPRA ATP8A1 XPO7 MTSS2 MAP4K3 POPDC1 DOCK3 SCAF4 ZGRF1 KIF11 SLC39A6 WDFY3 RNF144A ANKRD36 ABI3BP SDF2L1 KIAA0319L LTBP2 ALG3 PPP6R2 ZCCHC4 NUDT13 ITPR2 USP45 SLC7A2 NISCH GOLIM4 SYNE1 CAVIN3 CUL7 KDM2B DDHD1 TRAPPC3L MYBPHL SCRIB PPARG ATAD2 RPAP3 PEAK1 ATAD2B FRRS1 ZNF827 TEAD2 CFAP97 DHX30 TMEM116 PDIA4 SPTAN1 PPIP5K1 PARVB CORO1A NEURL4 S100A9 FCHO2 B4GALNT3 SLC38A12 FBXO16 PLCH1 CPNE7 CMTM3 EML4 MYO5C ERCC6 RNF150 MYO9A EFCAB13 ZC3H13 HERC1 CNTRL EIF4G3 MPPED2 ZBTB11 ARNT2 MBOAT1 MRC2 UBE2J1 P4HA2 NCAM2 NID1 MYO9B APPL2 MTOR FMNL1 BRAT1 APOE ZEB1 SERPINE1 MYCBP2 ADAMTS20 FADS1 MGLL STOX2 PCSK6 AP4E1 KCTD1 DGKI DNAJC13 TOP2A R3HCC1L RAP1GDS1 MYBPH BCL2L2 PGS1 LYSMD3 OSBPL6 KIF5A DBF4B MCUB CLASP2 SETDB1 GPD1L RPS6KA1 DCBLD2 NFIC PSEN2 MPHOSPH9 SLC26A2 CDC42BPA SLIT2 LPGAT1 NCOR2 MIS18BP1 BCAS2 GREB1 ACSL4 LRP8 VPS35L ATRX MUC16 KLHL22 LENG8 BIVM-ERCC5 ABCA3 CTNNAL1 SLC35A3 LMO7 ARHGEF28 PRKCE THUMPD2 SCG5 DAW1 ADAR IFIH1 KIAA1217 CRACD UTP20 SH3PXD2B TYMS SPATA6 STAP2 BMPR1A ARVCF SACS LRP1 POLH UACA ARHGEF11 PARP8 SMC5 KANK1 ABCC2 SLF2 PCSK5 TMEM259 TENM4 ANTXR1 BDP1 ATP8B2 KCNMA1 SAMHD1 PAPPA FBH1 CEP135 PIAS3 ACVR2A CDH4 NSUN6 PPP1CC PAQR3 AK9 GINM1 CTIF USP3 DMC1 PALB2 DHDDS SPAST USP53 AFAP1 MRTO4 SEMA6B BCAS3 RIN2 MAPK8IP3 UAP1 UPP1 LAMA4 PDZRN3 DLG1 FYCO1 PLXND1 YTHDF2 RAB6A SMO AP4B1 METTL15 ZBTB24 RAD17 NFU1 SLC12A3 SLC25A16 USP24 TCAIM GUK1 MARK3 HNRNPH3 LAMA1 VPS13C HDAC6 VAV3 PIAS2 DDR2 UTRN ZBTB44 NEDD4 SIPA1L3 UBR1 HSPA5 AHCTF1 KPNA5 ABCA1 DST KDM1B BBS1 IFI44 CHD3 TF PTPRS ING5 ATM CAD UBE4B ZNF589 MAP3K5 RABGAP1L PKD1L2 GPN1 RUNX2 UNC79 RIC8B CAPN7 URB1 HDAC4 SIM1 VPS45 TRAPPC8 GALNT12 KITLG SHMT2 CCDC61 MGAT5 FGFR2 WDR27 ESCO1 MOSPD2 CYP24A1 GOPC ATAD5 B4GALNT4 ZCCHC2 PGAP1 DNMT1 ALS2 FNIP1 MYEOV PPHLN1 TTK FN1 GRK6 POLR1A INTS2 TEC LGR4 ASAP1 MMS22L CHTF8 SYNRG MLKL PLLP VPS13B MED12L UNC45A AP3B1 NDUFV2 PRIM2 TNS1 PRKCB BIRC3 SEMA5A KLHL20 EVL TET2 SNX25 WDR59 MYO10 BLTP2 PTPRH STXBP4 FAH MAP1LC3B ADA UCK2 HECTD4 LAMB2 PTPN13 PDE4D RBMS3 ZMYM4 SHOC2 REV1 DYNC2H1 SH3PXD2A KLHL1 CNTNAP1 NOD1 RPN1 ARL15 NPR2 CCDC7 GPSM2 SMG6 SH3D19 RSF1 LRRC59 RHOBTB3 BRCA2 GBE1 TP53BP1 AP4M1 ANXA6 ROR1 C2CD5 LRBA TM9SF4 RAPGEF2 ALDH1A1 RBP1 SH3KBP1 USP32 KYNU SHC1 SIGLEC12 LPAR1 LRP1B XRRA1 HSPG2 CREB5 PSME4 FAM178B FNIP2 PTDSS1 MCTP1 AASS CRISPLD2 INTS8 PRKCA PSD3 SCAI ACAD10 ILK THRAP3 NNT ANAPC1 CASP8AP2 UBE2D3 RALGPS1 PRSS12 SLC12A6 TCF4 PDE4DIP CLEC16A PTH2R ARIH1 KIF14 AKR1B10 LRRFIP1 LRRC40 ITGA5 DDX46 CHAF1B SLC36A1 PRDM5 LAMB1 IFT172 MAGED4B DYM HPS3 MIGA1 KNTC1 PLEKHM3 UBR3 EIF3I PNLIPRP3 PPWD1 GET1 TET1 ITIH5 FANCA PIM1 APBB2 RRP1 GIT1 HNRNPC ELOVL6 CPED1 DENND5B PTPN22 COLQ PXDN BMAL2 LARGE1 TPK1 BBS9 HECTD1 MYSM1 LONP2 SYNJ1 AKAP9 PUS1 RYR1 DAB2 CENPI LIFR VPS39 SP4 MTMR6 TMEM63A KIF18A SBF2 ULK2 NFXL1 POC1A DNAJB11 SMARCC1 POLA1 BPTF LURAP1L HPS5 TULP4 FLNC IFFO1 PPP1R13B PDS5A IDH3G ASPM PTCD3 CHD2 LRWD1 IRF2 DGKD INTS4 IVNS1ABP TANC1 RABEP1 NBEA HSPA8 LRP6 MGAT3 ADAM32 DPYD ATR PAMR1 CEMIP MACF1 ATP8B1 BAIAP2L2 SPTBN1 EXOC2 LCA5 TRIP12 SFMBT2 EML1 TSC2 TLCD4 CEP192 RERE GCC2 IQGAP2 ATP8B3 FIRRM CCT3 ATP11C COL5A2 IGF2BP2 UHRF2 TLK1 ZRANB1 SAMD4A CEP20 CEP112 PLPP3 CHD9 SLC39A9 MAPK6 HEATR5B DENND4A R3HDM1 ANXA1 PKNOX1 VPS35 HSDL2 CR1 SPPL2A UTP6 MAGI3 SMURF2 RTKN SYNM KIAA0825 JAK2 CDAN1 NCOA4 RICTOR LETMD1 GABRP LOXL2 CXCL5 DNAAF9 ZFHX3 USP54 FRAS1 RBM27 TSLIG3A STXBP6 CEP295 ANKRD52 UBAP2L C19orf44 BFAR P4HA1 SRBD1 BAZ2B PNPT1 GAPVD1 USP37 MAML1 ARHGAP23 ITGB5 CSMD2 COL6A1 SRPRB NTN4 FCGBP RCBTB1 DMXL2 MIA3 CHEK1 NPAT ESPL1 RPS6KB1 FBLN5 UGDH SLIT3 PARD3B SPC24 PHKB CCDC126 HGF RGS7 YPEL1 PACS1 B4GALT6 MYLK ABTB2 LDLRAP1 MMAA RNF115 ST6GAL1 NCOA7 RPS6KA2 IPO11 ADCY6 HSPD1 KNL1 ITGAL ANKRD27 FBN2 ARFGEF1 TTC27 KANK2 XDH TMEM120B CAMKK1 WDR33 OPN3 KRT10 TMEM65 UBE2G2 SLC12A2 VPS13A NUP205 PHIP CDK5RAP2 PLA2R1 ZP3 SRPK1 SNX14 SPOCK1 YTHDC2 PRPS2 KCNT2 DHCR7 PTEN NTS MSH3 ZNF577 HECW1 AHI1 MEIOB DMXL1 FAP MCM10 CDCA8 VIM DENND11 SYN1 SOAT1 NACA PCM1 CSPG5
Column: peerj-09-11645-s009.xlsx-DE_circRNA-Unnamed_31
Caption: Microarray  Click here for additional data file

Genes (1222): NECAP1 TAF1A GATA3 TWIST1 IFIH1 RNH1 TRIQK AK2 SKIC3 THY1 PLA2G6 ACBD3 INTS7 SARM1 OR56A3 ASAP2 CATSPERT C5orf52 PKD1 HDAC2 TBC1D22A PLEKHA5 ZNF250 ZNF678 SUMF1 MED13 DDX17 TRAT1 ETV5 OTOR A2M RAB11FIP2 BRD1 ANKRD13A MECOM NEK11 LGMN ABCD1 SRGAP2C CBFA2T3 NKTR MYO1G NUMA1 ST3GAL1 COL5A1 SLC4A10 MTHFSD KLC1 RNF139 TACC2 BASP1 LRRC63 GREB1 GAS7 NLRC5 PRMT8 TRDN MRTFB ST3GAL5 ACTR3 BRMS1L CASZ1 TRMT2B ADK EHMT2 IRF2 NBR1 MRPS30 NT5DC2 NARS1 MYO18A RPE EIF2B3 RIPOR2 CYP2C19 GNL2 SLC9A3 CFAP77 SFXN5 FAM13A EPPIN LINGO2 ELN ZNF721 UBE2E3 ACSM6 ARHGEF26 IRX2 OPN3 NEDD9 WWOX BTBD9 DENND1A SLC38A9 ALG1L2 LRMDA SIX3 MGST1 PTPN4 LIPA ITK CBS GSDMD TTC33 MDM2 ROBO1 EYA3 DENND4C DENND1B BACH2 MFSD1 TMEM179 SLC47A1 AEBP2 FAF1 CHRNA3 GPN2 CASP3 SLC36A4 GALNT12 ACBD5 KCNMB2 NSFL1C APBB1IP GLIS3 BSND IL17RC CEP83 ANKDD1B NTSR2 POLN CD200R1L SYT7 TRIM69 HBS1L BDH2 MARVELD3 DCUN1D1 SAMD3 PIAS2 ZNF25 MYH7B EOMES WIPF1 SMCHD1 CEP350 GBP4 FAM228A ARID1A UGT2B11 ARL17B RBIS TPP2 CPT1B SBK1 PRDM2 SACK1B BIN2 KAZALD1 HRG ROBO3 CHIT1 HIVEP1 SRGAP1 PLXNB2 B3GALNT1 MYO5B HACE1 PRTG TRIM62 CHLSN FGFR1 RHOF DYNLT2B PTOV1 SYNRG PPP3R1 CLVS1 TMEM11 FGF3 CLDN4 PDE4D TTC21B ZNF675 KMT2E ARFIP1 ACTR6 TMEM150A DMAC2 TNFRSF10C PCNX2 ARHGAP11B PAOX MGAT3 SEC24A ST8SIA5 GPAT2 CFAP99 CDYL TENM1 SPMIP7 DGKA OR2A42 HNRNPR POU6F2 ATOSA PURA IER5L FRMPD2 MACC1 LBP CUEDC1 SLC7A11 AASDH DIAPH3 NCKAP5L RAB2A ZNF200 NUTM2D EMP2 EPB41L1 NUF2 OPA1 DMBT1 LSR NOL10 FAM227B RAI1 KLLN SYDE2 LZTR1 ST6GALNAC6 PATJ IKZF2 SLC12A2 TOP2B CRBN EIF4E2 RASA3 CACNA1C DOCK4 BAALC FAM120B OLR1 YTHDF3 AFF2 MAP6 ITGA9 ATP6V1H HAPSTR1 CHUK GPR160 AKTIP GARNL3 SLC1A7 HUS1 TBX18 HMMR MFSD11 ARFGAP1 PCDH7 PTPRS CEP43 RBM8A BID TAF1 TREM2 NCF4 BUB1B NEFM GDPD5 PSPC1 HDHD5 UBXN8 SLC7A6OS SLIT3 ATP2B2 RIDA PAXIP1 UCK2 ZNF396 TMEM59 DGKZ GOLGA4 VIT MRPS22 AK8 STAG2 SRY CREM ABCC8 ZNF623 FHIP1A HLA-DPB1 IQSEC3 COQ7 SYNCRIP IDO1 TET3 DSE CDK12 SLC8B1 HECW1 ATP10A MST1R GGA3 MORC3 STPG2 CNST LMAN1 NFIA SHQ1 CHAC1 CBX7 LIFR CABP7 LIF MOB2 GATD1 MED16 TTF2 NRG3 ARHGEF5 TRPM8 RMDN2 VAMP4 TMEM248 CDK6 DENND10 SIX1 TTLL7 GGPS1 HEYL RAD51AP1 SPMIP5 TMEM14A NCK1 TRAPPC12 TMEM132B LRP12 DOK3 MRPL17 USH2A C15orf40 CELF2 LRRC8B DUT PRPSAP1 NCKAP5 NKD1 ATG7 CKAP5 TIMP4 ASIC2 PPEF1 SLC25A21 RP2 DAB1 KLHL25 ENO4 IDH3A HTR5A PKIB CTDSP2 PLAUR ATP8B3 SYNE2 H3C15 SEMA5A TRIB3 PRICKLE2 C16orf96 TGFB3 PLCE1 RERE KIAA0408 SCLT1 GNB1 SMC2 NR1H3 LPL MICU2 TP73 CALCOCO1 PUS7L SNX29 MEF2D HYOU1 RRP12 JPH3 PSMD5 ARHGAP26 MED25 LCA5L ERGIC3 BCAS3 RMP64 CIAPIN1 CEMIP COQ9 MDFI HMGN3 PDZRN4 INO80 DNAJB4 NQO2 CTNNA1 FBN1 SBF2 NOVA2 ABCA5 SIX2 CDH11 RASA2 GUK1 ULK2 PPM1M HOXB5 GRIN3A LAIR1 SLC4A8 MAMDC2 JDP2 MYO3B TMEFF2 CFAP46 TEX26 ZNF772 GPI COXFA4L3 SAT1 BCAP29 SPAG16 DNAJC16 ABHD2 USP20 TEFM COX7B SLC37A3 NREP TRIM16 ABCC12 ERGIC1 CLDN14 SPINT2 FOXG1 RPRD1A CUL3 LRRC4C USP35 POMT2 VPS52 AKAP14 SFXN1 TNFRSF14 SUN1 RAB11A SEC61A2 GAS1 COL21A1 RYR3 MEF2C ZNF736 CYP2C9 URM1 WDR5 SYCE3 PEX2 VPS28 KLHDC8B CDK8 VTA1 SLC22A23 PON3 FNIP2 RGS22 SACK1D CMPK1 MRPS23 ODC1 TAC3 SNAP47 XRCC5 KDM5B RCBTB2 PIK3R3 PBX4 LTA4H MFF ENDOV DCAF4L1 HIPK1 HMGN5 SLC4A5 SESN3 TPGS2 PCED1B ELOVL6 DDX60 TMEM132D SNX13 KCTD7 NUP214 FTH1 EGLN3 STARD13 L3MBTL2 SULT4A1 PLCH2 SELENOT KIF18A GSR FANCD2 TRIM25 MYLK DUS1L TRPM3 MRPL39 TM2D3 BST1 ZCCHC24 JRK DLG2 ALG10 RCAN1 DRAXIN TMBIM4 ACAT1 MCIDAS TBR1 ITGA5 INO80C HTR4 PSMD7 ZNF519 COPZ2 SLC35G2 PPP1CC NOS1 SPEG SMARCC1 RASGRF1 SLC25A5 IL13 MAP4K2 SLC13A4 ZNF273 USP12 DARS1 ZNF346 MYH11 GRM8 GATAD2B WASL ERMARD PRDX1 SENP6 TMX1 AGAP1 TIMCC CCNA1 TFB2M ZFYVE9 PAK3 SIN3A PRDM16 TMX3 KCNB1 ANXA1 MAP9 GOLGA8N LPCAT1 OTUD6B OPCML ATG4B PIK3C3 PP2D1 CCN5 SLC39A11 CEP15 HOOK2 SMUG1 ARHGAP24 FAM163A MIA3 SERINC5 MACROD2 ZNF652 CLMN CACUL1 SPOCK2 GRK2 GFOD1 ATP11C REL PAN3 OTUD7A OSR1 IL20RA ADAMTS8 SLC29A3 CERS6 NRG2 PLEKHF2 CDH18 PRORP DONSON CPNE4 DDX59 CLEC2B MYOT NKAIN3 CFL1 TBC1D24 CPLANE1 PTEN MYEOV RAB3C B3GALT1 RBM5 PTN PCCA NAP1L1 AOAH NUP50 CORO7 MTMR9 CEP128 GBA3 SELE ZNF140 ENOX1 MIPOL1 DNM1L AHCYL2 RASGRP3 PRELID3B MVD KNL1 KLHL22 CMSS1 FAM153A TIPARP HDAC6 PIK3R1 MRGBP HOXA3 RBM26 ZNF146 PCBP1 FMNL1 SVEP1 TNIP1 INHBA EED NPIPB4 PPP2R5C AHI1 SLC28A1 ACAP2 SLC71A1 GANC IPMK ZNF75D KIF13A CXCL17 DMP1 HAPLN1 KIAA1958 PPP3CB SMARCAL1 H2AB3 SLC44A3 WDR82 FNTB NAV2 SAXO6 PLCXD2 SLC35B3 OR1G1 CYP4V2 DENND2D CLTA EEF1G CLXN MAN1A2 PDE4DIP DNASE1L3 BICRA PIGL RBP1 NUB1 RNF111 UBE2D3 SLC44A2 LRRC37B LTBP3 ADAM8 UBE2R2 LRP4 TWIST2 IL17B XKR6 KIDINS220 FBXO22 TCAIM EPCAM LRRN3 UBR5 DOCK6 BBC3 RUNX2 ATP1B1 H3-3A UGT2B28 FGGY CCND2 GPR107 TUBA1C DDX1 ITGB6 CTDSPL2 UST CEP152 RAB27B PDS5A DLGAP4 ATAD2B SEPSECS CASK FBXO16 ZMPSTE24 TTC31 CCDC34 C1orf122 ZSCAN30 ACVR2A APP LDLRAD3 NOMO2 TCF20 HELLS RRP7A CALM1 DCLK1 EML4 GJB2 DST NMNAT3 DCHS2 TCERG1 SPOCK1 BIRC3 HYAL1 KIZ FZD1 LAMTOR5 ZC3H12A ECHDC1 ZNF862 YPEL5 MTUS1 HDAC7 PRKD1 BLCAP KCTD21 OSBPL10 GRK1 CD200 XRRA1 DPP10 CAPG FGF13 DDX11 ENPP3 DNAJC8 MACROD1 OGFOD1 SELPLG FAM107B PDLIM1 MSRA LDLRAD4 EDRF1 EYA4 CDC50A GNGT1 TPCN2 TPTE2 CD72 CAPN7 IFT20 KPNA6 ALDH8A1 CEP76 OTX2 ESRP2 RFX3 SNX24 CLTRN NOL4L PATZ1 LPIN1 WDR26 FAM149B1 SLF2 AASDHPPT PDLIM5 ARHGAP17 ARRDC3 IL18R1 DMRT2 PCSK5 PTTG1IP TMPRSS11D AFF3 MGAT5B DYRK1A WDR75 SLC2A9 GNB5 ANAPC1 JADE2 RBM12B EFTUD2 CLEC4E MED6 SIK3 IQSEC1 EEF1A2 SLC39A8 FMO4 CCDC120 MTHFD2L PCDH10 OR8I2 CAMTA1 ARFGEF1 MAPK9 TPRG1 GRHL2 ZNF692 ETAA1 SYT15 OR5H15 ST20-MTHFS FAXDC2 EEF1AKMT1 CHCHD5 RAB40B AVL9 LNX2 CHD4 AP3B1 RNF112 DNAJC24 DOCK1 OSBPL9 S100P CD2BP2 SLC25A25 CLPB EBF1 SIPA1L1 NOXA1 TSPEAR ASAP3 SEL1L SERBP1 NCKIPSD CLPX ERCC6L2 DEFB106B DGCR8 RLIG1 SHMT1 RNASEH2B IRS1 NARS2 GOLGA7B DOP1B HRK TBC1D19 MAP4K3 SLC25A45 NRXN3 ANKRD11 TARS3 PRMT7 CKAP2 DIO3 GPD2 ALPK2 MAML3 ADAMTSL3 SH3D19 PDE7A CEACAM21 CXCL3 ELP6 SRD5A3 TMED3 HORMAD1 CPVL CDIPT MCPH1 SP110 TICRR SALL4 SLC14A2 CYP24A1 RRP36 COL25A1 PAQR8 BRD9 AKAP8L DDX51 AATF PLEKHA7 PLXND1 FBP2 MYO1F RGPD5 ZNF394 NTMT2 ATXN3L RACK1 PPP1R21 SERPINB1 TSR1 SLFN12 PYCR2 DPYSL5 SLC30A8 EFCAB5 NXT1 TFAP2A STAT6 KBTBD11 C3 CDH24 SMIM15 MAGI1 LRRC3 SOX2 C6orf62 TRIM29 VIPR1 CLHC1 BCLAF1 LPGAT1 SLC7A9 LRRTM4 KLF17 CTBP2 NUTM2G CDC27 NCOR2 MMP24OS CCNI RBM41 ODAD3 EXD2 PPA2 PIK3R5 SLC18A2 KLHL29 SH3GLB2 HEG1 P2RY6 EXTL3 IDE STXBP1 GALNTL5 BOLA3 CHCHD3 SOX5 SKOR1 IL1A TASOR2 PLGLB1 PRRX1 QKI INTS14 TAGAP UBR4 UGT3A1 ZNF846 MAPRE3 ERN1 ZNF117 NEMP2 MED21 CACNA2D3 EIF4EBP1 EVA1B KRT40 DHRSX TOP1 JAK2 LYZL1 TMEM41A ARAF ORC2 CAPN13 CMPK2 HMGCR DNAAF8 MAX RB1CC1 TCP10L PDIA4 CPPED1 ADCY6 SORBS2 VAPA CFLAR MS4A10 SLC35A3 MCM8 SHROOM1 ADAMTS7 AIG1 ZNF680 KLC2 PIN4 TNPO1 APCDD1L CAMTA2 PRRG4 GRIK2 XAF1 CCDC92 MANEA UBTF PPP4R1 CPB1 CKMT2 DRG1 CKB FBXL18 GAR1 SAP30L ARL6IP5 CCNC LHFPL3 TP53TG3D HEBP1 CPT1A USP24 GBF1 EFCAB8 ANKS1B LRRTM3 RUNX1 BHLHA15 S1PR1 EIF5 RBL1 KANK1 NCOR1 PLD5 ZNF763 KRTAP21-1 PAX6 SSBP3 RCL1 HYAL4 ADGRA1 CA3 CD44 PYROXD2 SLC35E1 SLC1A4 PSMD6 SEMA3D CFAP410 SMIM29 RBM25 SHC4 DBNDD2 ARB2A ADPGK HLTF DCDC1 GABRA6 STXBP5L ADA SMARCA2 C1orf174 DTNB LSAMP PDE6D IL1R2 HAND2 MRTFA HES6 SLC28A2 IGF2BP3 SS18L1 MICU1 TMEM207 DPF1 CDH10 PIK3C2A RGS17 COL8A1 RFC5 POLM TESC FAM204A DDX18 SEC14L3 F3 DMGDH DRAM1 ZNF438 ADARB2 APOC1 CENATAC PTPRN2 SLC2A11 TMLHE CCDC196 MRPL45 PHF3 TLN2 SOS1 COL7A1 NECAB3 PHOX2B RGMB LDB1 CDC42BPA PITX1 KCTD12 TMEM161B DDX25 F11 STXBP4 DMRTC1 SLC52A1 PCGF3 RPAP1 MMADHC RPGRIP1L PELI3 CYP4A22 CAPS2 B3GALT5 PCDHA2 RNF213 LIAT1 IRF1 ARHGEF6 CYP2F1 ZNF701 BCAR3 TTLL11 ZBTB35 TJP1 PLCD3 SCGN ITGAM BPTF PHF12 PGM5 HERC6 SLC25A29 MOCS2 SRGAP3 ABRAXAS1 KCP NBN GPC6 STT3A LCN10 FBXO30 PKMYT1 ALKBH3 FABP1 SNAP25 CARMIL1 FBXL7 CRYBA2 KRTAP5-1 HSFY1 DPP6 CNTLN FOXA2 NCAN LSS SLC1A1 PKIA ARL8B CMIP PPFIBP1 TNFAIP3 HEXIM1 RALGPS1 PTPRM SPMIP9 PXYLP1 MNT DNAAF19 CDK17 DOCK7 SEMA6A RGS3 CA5A PKP4 DEPDC1 TMEM38B GPC1 RIPK2 PAPOLG TAS2R20 CMC2 NPHP4 PGGT1B SMU1 SPIN2B
Column: peerj-09-11645-s009.xlsx-DE_lncRNA-Unnamed_21
Caption: Microarray  Click here for additional data file

Genes (730): FBXO22 ECM2 KLHDC7B KCNG4 LAMC3 CHST2 KRT9 PTPN4 LEPR SCEL DNAJB14 SPAG6 OR1L1 ERCC4 DRC8 MYO1G SAMD7 CLEC4G LIN54 TUSC1 SHC2 POLI BLZF1 CASS4 MBLAC2 S100A7A KRT4 NDUFA11 TANC2 AMACR CCDC88B CNTRL STXBP4 MXD3 PGM2L1 TENT4B GPR31 OPRM1 PGAP4 TMED5 VWA5B1 FBLN2 INPP5D RFX3 PCDH7 FSCN2 CCR4 IKZF2 GSDMC ZNF678 C21orf91 TCIM CEACAM4 ACSL1 SMIM5 FAT4 TM4SF1 SPRR2A CST5 OVGP1 CYP7B1 FGF17 CSH1 ZNF69 LCE1B GBP3 NCALD UPF2 SMCHD1 GDAP1 SAMD9 CREB5 ELL3 ZNF493 PTBP2 EMCN NUP210L AGR2 ZDHHC21 USP38 OPN4 CH25H POT1 NUDCD1 C4BPB RET ACTBL2 GHITM ZFP14 ZNF358 CARD16 PYHIN1 CFAP52 SPRR2F NKX3-2 CHST1 HYKK FBLN7 KCNJ2 KLHL30 TEKT4 SPRR2E STRN VPS50 OR8H2 GPR179 ETV7 HPSE CISD2 RNPC3 ARHGAP18 TWSG1 AKR1B10 SLAMF1 RADX SYTL3 IL18R1 SLC2A13 TRIM69 VCPIP1 SLC22A17 KRTAP4-12 WFIKKN2 CRABP1 OR11H12 HDAC9 DZIP3 CCDC150 OR56B4 ZNF554 TMEM52B ATP7A OR13F1 GUCY1A1 HKDC1 NEXN JAK2 NKX6-3 COL3A1 TMEM205 KLHL14 CFAP206 C21orf58 C19orf84 NAP1L2 SYNE1 GLRB ZNF316 SERPINB7 SKOR1 NIPBL TRPC3 SMAD6 MS4A1 MAP2K6 NOAZFP C15orf62 UFL1 OTX2 SMCO2 S100A4 CRELD1 CAPS RSAD2 FHOD3 ZNF800 ACKR5 PIK3AP1 GABPA LUM SOS1 PRR15L UPP1 SLC17A3 LTN1 TCP11X2 NUDT4 FAM24A HSPA5 SORL1 CXCL10 CXCL3 SOX1 CALN1 TBC1D28 SERPINA2 TNFSF13B SBNO1 GIMAP2 SMIM24 MGLL DYNC1I2 SERTAD4 CAMKK1 HOXA13 CRELD2 PTGER2 ZNF568 KRTAP4-11 ABHD5 PYROXD1 BIRC3 TMTC1 SLC35G6 AVPR1A KIF15 CLDND2 ERAP2 EID1 THOC1 MCEE MUSK C4orf33 HUNK FAM111B HMGN5 LRRC46 NPR2 KRTAP19-3 ZNF845 C1QTNF8 TMSB15A KRT1 ZNF91 SYCP2 S100A8 AK9 OIT3 FLRT3 CCDC159 RERGL PEX3 MLKL DDX60L NUDT12 BCLAF3 CCDC121 ZNF267 MRPL43 RIDA AP4E1 GIN1 STK32B FOLH1 CPLX2 FBXL7 WSCD1 CEACAM6 BCAS1 TLDC2 FXYD6-FXYD2 COX6B2 NLRP3 GCFC2 IZUMO1 POGLUT3 ANHX MAN1A1 TBC1D8B RASSF6 TBC1D32 BMF WNK3 CSKMT MGP PRSS1 CCDC34 H1-6 HLA-DOB FANCB NBN PLCB1 ERICH2 MCMDC2 PKIB PIP CLDN17 TLCD4 TLK1 CTTNBP2 IFT74 PPM1E SEC31B HRCT1 USH1G LGALS7 CCDC82 CLIC2 WFDC8 ELOVL6 CEP126 IFIT3 CYP4B1 TSPYL6 ABHD10 MSMB RB1CC1 SLITRK4 PTPRR TTC9 MAGEA9 TIMP4 LCA5 KRT27 GYPC CRISPLD1 PTPRH OR10S1 L3MBTL3 GPR22 MSX1 SLC44A1 DPYD LRRCC1 GBP4 TRIM5 S100A9 TMEM255A APOBR F8 ZDBF2 PHKG2 P2RX3 ATP8B3 CLEC7A PSD2 AR CBR4 HEY2 OR51V1 CFTR BATF2 ZNF628 CXCL11 NIPSNAP3B GTF3C3 MLANA KRTAP3-3 TREM1 SEL1L FAS CLVS1 NPR3 PIAS2 RFPL1 OR9G4 LCE1F PTPN20 KRTAP21-3 ORC4 ALDH1A1 ITGA4 SLCO1A2 PTGDR2 KIF20B OR5AK2 FREM1 RASGRP1 AOC1 FZD5 CAVIN2 PRSS48 PCGF5 USP17L15 ZNF683 ATAD2 IL7 CNTF IFI44 NIBAN1 KCNK4 ITGB2 DMXL2 FAM161A MOCS1 ZC3H6 HS3ST6 NKX2-3 SLC27A2 MDFIC RIPK3 PGAP1 SPRR2D BBS9 FAM227B PLAAT2 SLK FOXI1 ZNF33B RIGI TM6SF1 LILRA4 PM20D2 MMP13 ZNF518A CCL4 LIN9 TRPS1 ITGA2 KLLN PTGDR GABRP SERPINA3 SLC30A1 KRTAP16-1 SCN2B SLN OR3A1 NR3C2 TMEM131L CEP43 ABRAXAS1 CCL2 KRTAP17-1 PARD3B CCL28 BDP1 TTC33 SELENOV RABGAP1L CEACAM7 DPYSL5 TGFB1I1 HS6ST3 ALG10B C9orf152 VN1R2 ZNF721 C1orf105 CLSPN MOB3B TNFAIP8 C1GALT1C1 MAGEE1 KCNV1 ERBB4 MAP3K3 CDA OR11H6 PRKAR2B TRIL GABRA3 SAMD9L GOLGA6L10 LRCH2 GJA10 CES1 LRP4 KLK9 LRRC4 NUDT13 IFNL2 GPR68 CWC27 TREH RGS9BP HOXC13 TNIK CYBRD1 TNFRSF9 PRKG1 GMPR SLC7A7 NPAT ADAM12 PDE2A CKAP4 SERPINA5 CST4 VRTN SOWAHD NXF2 LUZP2 OLR1 FMO5 DYRK3 PPEF1 CAVIN4 DEPDC7 PIK3R5 DMRTC1 CDH15 RGN NXPH4 VSNL1 PLAC8 SP140 KRTAP4-8 HEPACAM2 DNAH3 GP1BA CCDC138 CMPK2 ATAD5 BMP3 AP1S2 ITGAM SLC25A46 ITGA9 LACTB KATNAL1 IGF1 CATSPERB DKK3 BLTP1 CNTNAP2 IFIT2 FZD3 MYRIP MAML2 SPRR2B GBP1 CCL21 DNAAF4 CCR1 KRTAP3-1 ST6GAL1 TYW3 CAB39L GJA1 EPS8L3 PLPP3 OTOS CFAP74 THAP2 H2AP SLCO2A1 SERINC4 APOE SECTM1 USP25 CXCL9 INHBB SLC22A2 ELMO1 VAMP1 PRB2 CENPC COA5 VGLL2 KCNMB1 DNAAF8 OR6C76 ADCY2 MIPOL1 ATCAY OXR1 PLEKHH2 CALML3 ALDH2 SLC22A8 S100A12 KPRP CNGA1 SDF2L1 PDE1A BIRC7 EOGT IL22RA2 DIO2 ADA2 C8orf88 CYP24A1 AMOT MAP9 IL19 TRIM61 MEIG1 DDC ZNF517 APOBEC3A TMEM170B ZNF414 TET2 SPTSSB IFIH1 NTNG2 TLR3 ZNF276 LGR4 CHRM5 ZNF140 ANKRD50 NLGN1 SANBR TXNIP ANKRD22 LCT MUC16 IVL IL37 OR12D2 ZNF699 IFI44L TCF24 VN1R1 CPA4 GOLGA8K MMP1 DUOXA2 CRCT1 POU2F1 ZNF792 PARD6A C12orf60 SIRPG TTC21B RUNDC3A STMN3 APPBP2 CALCB ZBP1 IFNB1 OLA1 DDX60 APOL6 PRSS2 CYBB SAXO2 TRIQK FGF21 HESX1 SLC1A2 C20orf203 ANO3 CPNE4 LCN8 SACS ADAMTS2 PAPLN SPRR1B KRT35 OLFML2B VWA3B ESRRG CST3 GSTA1 TTC19 CA9 MYZAP OR1E1 FER1L6 ATP2B2 FYB1 TC2N ONECUT3 VPS13A CD163L1 RFX7 HPCA COL4A6 DAW1 BAMBI SLC7A4 RAB9B SPATA16 TNNT1 APOF BCL2L14 FEZF1 HMMR MBD2 SOCS5 MPP7 ZNF718 HIF3A MCTP1 SCGB1D2 LIPF RMND5A MANF THRSP PAGE4 SCTR NAV3 KIF14 KIF11 DRD5 DDI1 CLEC2B KLHL5 GP6 PRPH ST8SIA4 APCDD1 EDIL3 HLA-DQB1 GJB4 CASP8AP2 CECR2 RUNX2 TMOD2 CARNS1 CC2D2A TRIM22 CEP135 SASH1 TSPAN12 FAM229B GEN1 C1orf94 OR13J1 TMT1A OR6B3 CENPE CCDC169-SOHLH2 SLC2A3 DUSP6 TCHHL1 MTMR10 FCRL1 BEND7 IRF5 TAS1R1 KLHL8 TMEM171 DDX46 MSH4 IDO1 SLC7A3 LRATD1 KCNK2 VAV3 TRAM1L1 ACCSL PPP6R2 OR4L1 CFAP119 ACTL7B PCDHB8
Column: peerj-09-11645-s009.xlsx-DE_mRNA-Unnamed_16
Caption: Microarray  Click here for additional data file

Paper: PMC8255068
